Source: Rummagene, which extracts columns of genes from supplementary tables. Genes are given as human symbols even where the study used another organism, and not in the table's order.

Genes (31): BIRC3, CD274, CD99, CLDN9, CXCL1, CXCR4, FGFR3, GAPDH, IFIT1, IFIT2, IFIT3, IFITM1, IFNL1, IRF9, ISG15, ITGAM, LGALS1, NCAM2, OAS1, OAS2, OASL, PARP12, PARP14, PARP9, RELT, STAT1, STAT2, TNFRSF10B, TNFSF10, TNS4, ZC3HAV1
Column: 13046_2025_3439_MOESM1_ESM.docx-1-Gene

Paper: PMC12247367
